Source: Rummagene, which extracts columns of genes from supplementary tables. Genes are given as human symbols even where the study used another organism, and not in the table's order.

Genes (21): LRBA, IL10RA, ERAP2, PTPN22, IL23R, TNFRSF6B, IL18RAP, BACH2, ADAM17, IL10, SLC22A4, NCF2, CARD9, CUL2, MUC19, INAVA, TTC7A, PRDM1, RNF186, SEC16A, HEATR3
Column: v1.xml-Table_2-Gene_symbol

Genes (17): SH2D1A, G6PC3, DCLRE1C, LRBA, GUCY2C, XIAP, ITGB2, STXBP2, PLCG2, FERMT1, MEFV, IKBKG, ADAM17, DOCK8, SLC37A4, WAS, PTEN
Column: v1.xml-Table_3-Function

Paper: PMC4201539
